Paper: PMC12591311
Source: Rummagene, which extracts columns of genes from supplementary tables. Genes are given as human symbols even where the study used another organism, and not in the table's order.

Column: MOL2-19-3060-s007.pdf-0-Unnamed_0
Genes (30): AKT1, ARID1A, ATM, CASP8, CCND1, CIC, CTCF, CTNNB1, EZH2, FBXW7, FGFR2, JAK1, KMT2D, KRAS, MEN1, MSH3, MSH6, NF1, NOTCH1, NOTCH2, PALB2, PIK3CA, PIK3R1, PTCH1, PTEN, RNF43, SETD2, STK11, TGFBR2, TP53

Column: MOL2-19-3060-s007.pdf-0-Unnamed_1
Genes (30): APC, ARID1A, ATM, ATR, BCOR, BCORL1, BRCA2, CBL, CDH1, CTCF, CTNNB1, EP300, ERBB2, EZH2, FBXW7, KMT2D, KRAS, MYC, NF1, NOTCH2, PIK3CA, PIK3R1, PTEN, RB1, RET, SMAD4, SOX9, TBX3, TET2, TP53

Column: MOL2-19-3060-s007.pdf-3-BRCA1
Genes (16): APC, ARID1A, ATM, BRIP1, CDH1, MSH3, NOTCH2, NOTCH3, PIK3R1, PTCH1, RNF43, ROS1, SETD2, SMO, SPEN, SPOP

Column: MOL2-19-3060-s007.pdf-3-75_MYB
Genes (13): EPHB1, ERBB3, FGFR1, GATA3, MSH6, MYC, NOTCH3, NSD3, RAD21, ROS1, STK11, ZNF217, ZNF703

Column: MOL2-19-3060-s007.pdf-4-75_PIK3CA
Genes (20): BCORL1, CASP8, CDKN2A, EGFR, EP300, FBXW7, KEAP1, KMT2A, KMT2D, KRAS, MSH6, NOTCH2, PBRM1, PIK3R1, PTCH1, PTEN, RB1, TET2, TGFBR2, TSC2

Column: MOL2-19-3060-s007.pdf-4-75_APC
Genes (20): ARID1A, ASXL1, CCND1, CDKN2A, CREBBP, FGF19, FGF3, FGF4, FGFR1, GNAS, KEAP1, MET, MSH6, NF1, NOTCH1, PIK3CA, RB1, SOX9, STAG2, STK11
